Paper: PMC13773881 (part 1 of 2)
Gene lists read by software from the paper's tables and supplementary files (Rummagene). Names were converted to human gene symbols, whatever the organism studied; row order is not kept.

Column: 41540_2026_777_MOESM1_ESM.pdf-1-Gene
Genes (20): COL1A1, COL1A2, COL4A2, EFNA1, EPHA2, FGFR2, FN1, IGF1, IGF2, ITGA3, ITGA6, ITGB1, ITGB4, ITGB5, ITGB8, LAMA5, LAMC1, LAMC2, SPP1, TNC

Column: 41540_2026_777_MOESM1_ESM.pdf-2-Gene
Genes (11): ATP7A, ATP7B, BCL6, ERCC1, FBN1, MLH1, MSH6, OGT, PMS2, PPARGC1A, USP14

Column: 41540_2026_777_MOESM1_ESM.pdf-3-Epithelial_markers
Genes (40): AGR2, C1orf116, CDC50B, CDH1, CDS1, CEACAM6, CLDN4, CLDN7, DSP, EHF, ELF3, EPCAM, ERBB3, ESRP1, FXYD3, GALNT3, GRHL2, INAVA, ITGB4, JUP, KRT19, KRT7, KRT8, LCN2, LSR, PPL, PRSS8, RAB25, RBM47, S100A14, S100P, SCNN1A, SH3YL1, SORL1, SPINT1, SPINT2, ST14, TACSTD2, TMPRSS4, VAMP8

Column: 41540_2026_777_MOESM1_ESM.pdf-3-Mesenchymal_markers
Genes (39): ADGRG1, AREG, ARHGAP8, CDH3, CEACAM1, CTSH, DDR1, DTX4, ELMO3, ERBB2, ESRP2, F11R, FA2H, GPX2, IRF6, ITGB6, KCNK1, KLF5, KRT18, LAD1, LLGL2, LY75, MAP7, MAPK13, MPZL2, MYO1D, MYO5C, OVOL2, PKP3, RAB11FIP1, SCEL, SFN, SLPI, TOX3, TSPAN1, TSPAN13, TTC39A, UGT1A1, VGLL1

Column: 41540_2026_777_MOESM1_ESM.pdf-3-Unnamed_0
Genes (40): ADIRF, ANXA9, AP1M2, AQP3, ARHGDIB, ATP2C2, BIK, BSPRY, CAMK2N1, CBLC, DENND2D, DSC2, EPHA1, EPN3, EPS8L1, EPS8L2, EXPH5, FBP1, GRB7, HES1, HPGD, IL1RN, IL20RA, KLK6, MALL, MANSC1, MISP, MST1R, MYO6, OAS1, PERP, PGCKA1, PLS1, POF1B, PTK6, SERINC5, SH2D3A, SYNGR2, TGFA, TJP2

Column: 41540_2026_777_MOESM1_ESM.pdf-3-Unnamed_1
Genes (39): ABCC3, ADAP1, ALDH3B2, ALOX5, ANK3, ARAP2, ARHGEF5, ATP1B1, B3GNT3, CAPN1, CD9, CKMT1A, CYB561, CYP4F3, ERMP1, EVPL, FOXA1, HNMT, ICA1, MGST2, MTUS1, MYH14, PLXNB2, PPFIBP2, PYCARD, RAB20, RABGAP1L, RHOD, SDC1, SHANK2, SLC37A1, SSH3, STAP2, TMC6, TMPRSS2, TOB1, TRIM31, TSPAN15, ZNF165

Column: 41540_2026_777_MOESM1_ESM.pdf-3-Unnamed_2
Genes (10): ANXA4, BLNK, CD46, CNKSR1, COMT, KRT15, NHERF1, OCLN, TNFSF13, XBP1

Column: 41540_2026_777_MOESM1_ESM.pdf-3-Unnamed_3
Genes (40): AKAP12, ANK2, AP1S2, AXL, CALD1, CEP170, CHN1, COL5A2, DENND5A, EMP3, ETV1, FAM216A, FERMT2, FHL1, GJA1, GLYR1, LGALS1, LHFPL6, LOXL2, MAP1B, MSN, P3H1, PMP22, POGLUT2, POPDC3, SACS, SERPINE1, SH2B3, SOAT1, SOBP, SPARC, SRPX, TGFB1I1, TMEM158, TPM2, TRPC1, TUBA1A, TUBB6, VIM, ZEB1

Column: 41540_2026_777_MOESM1_ESM.pdf-3-Unnamed_4
Genes (8): BAG2, CAVIN1, FSTL1, GFPT2, MXRA7, MYL9, RECK, TMEFF1

Column: 41540_2026_777_MOESM2_ESM.xlsx-Significant_DEGs-Gene_stable_ID
Genes (1943): ABCA1, ABCA12, ABCB4, ABCG2, ABCG5, ABHD10, ABHD12B, ABI3BP, ABLIM1, ABLIM2, ABTB2, ABTB3, ACADS, ACE, ACHE, ACKR2, ACP3, ACSL5, ACSM6, ACSS1, ACTC1, ACTL8, ACTN3, ACTR3C, ADAM10, ADAM12, ADAM33, ADAMTS10, ADAMTS12, ADAMTS15, ADAMTS16, ADAMTS18, ADAMTS9, ADAP1, ADCY1, ADCY4, ADCY7, ADD2, ADD3, ADGRB2, ADGRG2, ADGRG3, ADGRL2, ADGRL3, ADGRV1, ADRA2C, ADRB2, ADTRP, AEBP1, AFF2, AGA, AGAP2, AGR2, AK5, AK7, AK8, AKAP12, AKAP6, AKR1B10, AKR1C2, AKR1C3, AKR1D1, AKR1E2, AKT2, ALCAM, ALDH1A1, ALDH1A2, ALDH1A3, ALDH1L1, ALDH1L2, ALDH3A1, ALK, ALOX12B, ALOX15, ALOX5, ALOX5AP, ALOXE3, ALPG, ALPK3, ALPP, AMFR, AMOTL2, ANGPT1, ANGPTL4, ANK2, ANKDD1B, ANKLE1, ANKRD2, ANKRD29, ANKRD33B, ANKRD34B, ANKRD35, ANKRD44, ANKRD6, ANKRD62, ANO2, ANOS1, ANPEP, ANTXR2, ANXA3, ANXA8, ANXA8L1, AOX1, APBA1, APC, APCDD1, APELA, APLF, APLN, APOBR, APOC1, APOL1, APOL3, APOLTP, AQP3, AQP4, AQP5, AR, ARFGEF3, ARHGAP20, ARHGAP22, ARHGAP28, ARHGAP40, ARHGDIB, ARHGEF6, ARL10, ARL14, ARMCX2, ARPC1B, ARPIN, ARRB1, ART5, ASB5, ASIC2, ASNS, ASPHD1, ASS1, ASTN1, ATP10D, ATP12A, ATP2B2, ATP6V0A4, ATP8A2, ATRNL1, AUTS2, AVPR2, AXIN2, AXL, B3GALNT1, B3GALT1, B3GALT2, B3GALT5, B3GNT3, B4GALNT1, B4GALT6, BAALC, BACE2, BATF2, BBLN, BBOX1, BCAN, BCAR1, BCAR3, BCL2, BCL6, BCL7A, BCO1, BDKRB2, BDNF, BECN2, BEGAIN, BEND4, BEND7, BEST3, BEST4, BGN, BIN2, BLACAT1, BMERB1, BMF, BMP5, BMP7, BMP8B, BMPER, BMPR1B, BOC, BOK, BOLA1, BPIFA2, BPIFB4, BRINP1, BRINP2, BRSK2, BST2, BTBD19, BTG2, BTN3A3, C10orf53, C10orf67, C19orf47, C1QL4, C2orf81, C3, C3orf49, C3orf52, C4BPB, C5AR1, C6, C6orf15, C8orf74, CA12, CA8, CA9, CABP1, CACNA1D, CACNA1G, CACNA1H, CACNA1I, CACNB4, CACNG4, CACNG5, CACNG7, CADM2, CADPS, CALB2, CALCA, CALCB, CALY, CAMK1D, CAMK2B, CAMK2N1, CAMK4, CAMKV, CAND2, CAPN12, CAPN6, CARD6, CARS1, CATSPER1, CATSPERB, CAVIN1, CBLB, CBR3, CBX5, CBY2, CCDC102B, CCDC110, CCDC146, CCDC177, CCDC180, CCDC181, CCDC194, CCDC30, CCDC40, CCDC69, CCDC80, CCER2, CCK, CCL2, CCL20, CCL28, CCM2L, CCN2, CCNA1, CCNB3, CCND2, CCPG1, CD14, CD200, CD200R1, CD274, CD302, CD33, CD36, CD82, CDA, CDC6, CDH1, CDH12, CDH13, CDH15, CDH17, CDH18, CDH2, CDH22, CDH26, CDH5, CDH6, CDHR1, CDKL4, CDKN1C, CEACAM3, CEBPG, CELF5, CEND1, CENPV, CEP295NL, CERCAM, CERKL, CES3, CES4A, CFAP210, CFAP221, CFAP43, CFAP69, CFB, CFI, CFTR, CGREF1, CH25H, CHAC1, CHAT, CHDH, CHFR, CHI3L2, CHID1, CHKB, CHN1, CHPF, CHRM3, CHRNA10, CHRNA9, CHST2, CHST4, CHST6, CHST7, CIBAR2, CILP, CKMT1A, CKMT1B, CLASP2, CLC, CLCF1, CLCNKA, CLDN6, CLEC11A, CLEC18B, CLEC7A, CLGN, CLIC3, CLIP3, CLSTN2, CLTB, CMIP, CMPK2, CMTM8, CMYA5, CNGB1, CNN1, CNNM1, CNOT3, CNRIP1, CNTN4, CNTN6, CNTNAP4, COL14A1, COL15A1, COL21A1, COL24A1, COL4A3, COL4A4, COL4A6, COL8A2, COL9A2, COPZ2, CORO2B, CORO6, COTL1, COX7B2, CP, CPA5, CPA6, CPAMD8, CPD, CPEB3, CPM, CPNE2, CPNE5, CPNE7, CPS1, CPZ, CR2, CRACDL, CREM, CRHBP, CRHR1, CRIP1, CRIP2, CRISPLD1, CRLF1, CRLF2, CRTAC1, CRTC3, CRYBB3, CRYBG2, CSF1R, CSF2RA, CSF2RB, CSPG4, CST6, CSTA, CTAGE15, CTH, CTNNA2, CTNNA3, CTNNBIP1, CTNND2, CTRB1, CTRB2, CTSH, CTSV, CTTNBP2, CTXN1, CXCL1, CXCL10, CXCL16, CXCL3, CXCL6, CXCR4, CXXC4, CYBB, CYBRD1, CYFIP2, CYGB, CYP24A1, CYP26A1, CYP4F2, CYP4X1, CYSRT1, DAB2, DACH1, DAPK2, DAPP1, DAW1, DBNDD1, DBP, DCDC2, DCHS1, DCHS2, DCLK1, DCLK2, DCX, DDIT3, DDX60L, DEAF1, DEF8, DEFB136, DENND5A, DEPTOR, DERL3, DEUP1, DGKA, DHCR24, DHRS2, DIPK1A, DIPK1B, DIRAS2, DIRAS3, DKK1, DLC1, DLGAP1, DLL3, DLX5, DMBX1, DMD, DMGDH, DMRT1, DMRT2, DMRT3, DNAAF11, DNAAF19, DNAAF4, DNAH1, DNAH2, DNAH7, DNAI4, DNAI7, DNAJB13, DNAJC15, DNAJC22, DNER, DNM1, DNPH1, DOCK11, DOCK2, DOK5, DOK7, DPF1, DPF3, DPYSL3, DPYSL5, DRC10, DRC11, DRC8, DRGX, DSEL, DTX2, DUSP1, DUSP15, DUSP19, DUSP4, DYNLT4, DYRK1B, DYSF, EBF1, ECH1, ECHDC2, ECHDC3, ECM2, EDA2R, EDN2, EEF1A2, EEPD1, EFCAB7, EFHB, EFHC2, EGFL6, EGLN3, EHF, EID2, EID2B, EID3, EIF3K, ELK3, ELOVL3, ELOVL7, EML5, EMP1, EMX2, ENDOU, ENHO, ENOX1, ENPP2, ENPP3, ENTPD8, ENTREP1, EPAS1, EPHA10, EPHA3, EPHA4, EPHA5, EPHA7, EPHB3, EPHB6, EPPK1, EREG, ERLN, ERMAP, ERVMER34-1, ESPN, ESR2, ESRRG, ETHE1, ETV4, EVA1C, EXO5, EYA1, EYA2, EYA4, F11R, F2R, F3, F8A3, FA2H, FAM107A, FAM110C, FAM124A, FAM133A, FAM13C, FAM149A, FAM151B, FAM167A, FAM184A, FAM20C, FAM240A, FAM43A, FAM50B, FAM78B, FAM81A, FAP, FAT2, FAT3, FAT4, FAXC, FBL, FBXL13, FBXL2, FBXL22, FBXL8, FBXO17, FBXO27, FBXO32, FBXO36, FBXO43, FBXW12, FCGBP, FCGR1A, FCMR, FCSK, FEM1B, FER1L6, FEZ1, FGD2, FGD3, FGF13, FGF17, FGF21, FGF5, FGFR1, FHL1, FHL2, FHOD1, FIBIN, FKBP1B, FLG, FLI1, FLRT1, FLVCR2, FMN2, FMO4, FN1, FNDC11, FOLR1, FOSL1, FOXA3, FOXB1, FOXC1, FOXF2, FOXG1, FOXI1, FOXI3, FOXN1, FOXQ1, FREM2, FRMD3, FRMD4A, FRMD4B, FRMD5, FRMPD2, FRRS1L, FRZB, FSIP1, FST, FTCDNL1, FTO, FUOM, FXYD5, FXYD6, FZD8, G0S2, GAA, GABBR2, GABRA2, GABRQ, GAD1, GADD45G, GAL, GAL3ST1, GAL3ST2, GAL3ST3, GALNT12, GALNT17, GALNT6, GARIN1A, GAS1, GAS6, GASK1B, GATA3, GATD1, GATM, GBP2, GBP3, GBP4, GBP5, GCH1, GCK, GCSAM, GDA, GFAP, GFOD1, GGTLC2, GIPC3, GIPR, GJA3, GJA4, GJA5, GJA8, GJC2, GLDC, GLI1, GLI2, GLIPR1, GLIS1, GLIS3, GLP2R, GLTPD2, GMFG, GNAI1, GNAO1, GNG11, GOLGA1, GOLGA7B, GPAT3, GPC4, GPM6B, GPR132, GPR141, GPR161, GPR27, GPR3, GPR45, GPR78, GPR83, GPR85, GPR87, GPRIN2, GREM2, GRIA4, GRID1, GRID2, GRID2IP, GRIN2A, GRIN2B, GRM1, GRM7, GSDMA, GSTA1, GSTA2, GSTM2, GSTM4, GSX2, GUCY1A2, GUCY1B1, GXYLT2, GZMM, H2AC13, H2BC18, H2BC7, H2BC9, H4C4, HAPLN1, HAPSTR2, HAUS7, HCAR2, HCN4, HCRTR1, HDAC9, HDGFL3, HDIP1, HELZ2, HERC5, HERPUD1, HES1, HES2, HEY1, HEY2, HGD, HHAT, HHIP, HIC1, HIPK4, HK2, HKDC1, HLA-A, HLA-B, HLA-C, HLA-DPA1, HLA-DRA, HLA-DRB1, HLA-F, HLF, HLX, HMGA2, HMGCLL1, HMGN5, HMX2, HNF4G, HOXA1, HOXA2, HOXA3, HOXB8, HOXC10, HOXD3, HOXD4, HOXD8, HPCAL1, HPGD, HRH1, HS3ST3B1, HS3ST5, HSD11B2, HSH2D, HSPA6, HSPB6, HSPB7, HSPBAP1, HTR1D, HTR6, HUNK, ICA1, ICAM5, ICE2, ICOSLG, IFI27, IFI27L2, IFI6, IFIT3, IFT57, IFT81, IGF2, IGFBP4, IGFBP6, IGFBP7, IGFL2, IGFN1, IGSF10, IGSF23, IKZF3, IL11, IL15RA, IL17RB, IL17RD, IL18, IL1A, IL1RAPL2, IL1RN, IL20RA, IL21R, IL24, IL32, IL36RN, IL40, IL4R, IL6, IL6R, INHA, INHBA, INHBE, INPP4B, INPP5B, INSC, INSL3, IQGAP2, IRAK3, IRF8, IRX4, ISG15, ISLR2, ITFG1, ITGA1, ITGA11, ITGA3, ITGA4, ITGA6, ITGA9, ITGAX, ITGB2, ITGB4, ITGB8, ITIH5, ITIH6, ITPR1, IVL, JAG1, JAZF1, JCAD, JHY, JPH3, KASH5, KBTBD11, KCNC4, KCNF1, KCNG1, KCNH3, KCNIP3, KCNJ15, KCNJ16, KCNJ2, KCNJ5, KCNK12, KCNK3, KCNMA1, KCNN4, KCNQ4, KCNQ5, KCNT2, KCP, KCTD1, KCTD12, KDELR3, KDR, KIAA0319, KIAA0825, KIAA1549L, KIAA1755, KIF13A, KIFC3, KIR3DL3, KISS1, KLF13, KLHDC7B, KLHDC8A, KLHL14, KLK10, KLK5, KLK6, KLK7, KLK8, KLRF1, KMO, KRT13, KRT38, KRT4, KRT6A, KRT6B, KRTAP2-3, L1CAM, LAMA1, LAMA4, LAMB3, LAMP5, LANCL3, LARGE2, LCK, LCN12, LCN2, LDB2, LDLRAD1, LEF1, LEMD1, LENG1, LENG8, LENG9, LETM2, LFNG, LGALS14, LGALS7B, LGR5, LHCGR, LHX1, LHX9, LIF, LILRA4, LIMA1, LIMD2, LINGO2, LIPA, LIPC, LIPH, LIPK, LIX1, LMCD1, LMF2, LMNTD2, LMO2, LMO3, LMO4, LMX1A, LMX1B, LNP1, LOC124904411, LONRF2, LONRF3, LOXL2, LPAR1, LPAR3, LPCAT2, LPL, LRFN1, LRFN5, LRGUK, LRIG1, LRIG3, LRP1B, LRP2, LRRC17, LRRC43, LRRC49, LRRC4C, LRRC56, LRRC61, LRRC7, LRRC8C, LRRIQ1, LRRIQ3, LRRN1, LRRN4, LRRTM1, LTB, LTBP1, LTBP2, LURAP1L, LUZP2, LY6E, LY75, LYPD3, LZTFL1, MAB21L1, MAB21L4, MACROD2, MAD1L1, MAFB, MAGEA4, MAGEA6, MAGI2, MAGIX, MAJIN, MAL, MAMLD1, MANEAL, MAOA, MAOB, MAP1A, MAP2, MAP2K6, MAP3K10, MAP3K7CL, MAP4K1, MAP6, MAP7D2, MAPK13, MAPK8IP1, MAPK8IP2, MARCHF4, MARCOL, MARK1, MATN2, MB21D2, MBOAT1, MC1R, MC4R, MCAM, MCF2, MCMDC2, MCOLN3, MDFI, MDGA1, MDGA2, MEAK7, MECOM, MED29, MEGF10, MEGF11, MEGF6, MELTF, MESP1, MEX3B, MFAP2, MFAP5, MFSD6L, MGAT3, MGAT4A, MGAT4C, MID1, MINDY4, MISP3, MKX, MLIP, MLKL, MLPH, MME, MMP1, MMP11, MMP15, MMP24, MMP7, MMRN2, MN1, MNS1, MORC1, MORC4, MOV10L1, MPP4, MRAS, MROH6, MRPS12, MSC, MSLN, MSRA, MSRB2, MSRB3, MST1, MSX1, MT1A, MT2A, MT3, MTMR10, MTSS1, MUC12, MUC16, MUC3A, MUC5AC, MUC5B, MVB12B, MVD, MX1, MXRA7, MYADM, MYBPC2, MYCL, MYEOV, MYH15, MYH2, MYL4, MYLK, MYLK3, MYO1B, MYO5A, MYOM3, MYOZ1, MYPN, MYT1L, NAB1, NAPSA, NAT2, NBEA, NCAM1, NCAM2, NCCRP1, NCDN, NCMAP, NCR3LG1, NDNF, NDP, NDRG2, NDRG4, NDST3, NDUFA3, NECAB1, NECTIN3, NEK3, NELL2, NETO2, NEURL1, NEURL1B, NEURL3, NFKBIB, NGF, NID1, NIPAL1, NKAIN4, NKD1, NKD2, NKX2-1, NKX2-4, NKX2-8, NKX3-1, NKX6-1, NLGN4X, NLRC5, NLRP1, NLRP12, NMB, NME8, NMNAT2, NMNAT3, NMU, NNAT, NOD2, NOS1, NOS3, NPBWR1, NPFFR2, NPHP1, NPNT, NPR3, NPY1R, NPY2R, NPY4R, NR1D2, NR2F1, NR2F2, NR3C2, NRCAM, NRGN, NRTN, NRXN1, NSG1, NT5E, NTN3, NTN4, NTNG1, NTRK2, NUDT8, NUP93, NUPR1, NUSAP1, NYX, OAS2, OASL, OBSL1, ODAPH, OGFOD1, OLFM2, OLFML1, OLR1, OMP, OPN3, OR10H1, OR1F1, OR56A3, OR7G2, OSBP2, OSBPL10, OSBPL5, OSCP1, OTOP3, OTUD1, OVOL1, OXGR1, OXTR, P2RX6, P2RY1, P2RY10, PABPC4L, PADI1, PADI2, PADI3, PAF1, PAK3, PAK4, PALM3, PALMD, PAPLN, PAQR5, PAQR7, PARD3B, PARP11, PARP16, PATL2, PBX1, PBX3, PCDH1, PCDH10, PCDH17, PCDH18, PCDH9, PCDHAC1, PCDHAC2, PCDHB1, PCDHB6, PCDHGA6, PCDHGB4, PCLO, PCSK1, PCTP, PDCD1LG2, PDE1A, PDE2A, PDE3A, PDE4D, PDE6A, PDE6B, PDGFB, PDZD7, PDZK1, PDZK1IP1, PDZRN4, PEAR1, PECAM1, PELI1, PELI2, PFKFB3, PFKP, PGAP1, PGBD5, PGCKA1, PGF, PGM2L1, PHKB, PHLDA2, PHLDB3, PHOSPHO1, PHRF1, PHYHIPL, PI15, PIDD1, PIERCE2, PIEZO2, PIGR, PIP4K2A, PIPOX, PITX1, PKP2, PLA2G2F, PLA2G7, PLA2R1, PLAAT4, PLAU, PLAUR, PLCD4, PLCXD2, PLCXD3, PLD3, PLD5, PLEC, PLEKHF1, PLEKHG1, PLEKHG2, PLEKHG4, PLEKHG7, PLEKHN1, PLEKHO1, PLEKHS1, PLK2, PLLP, PLPP7, PLSCR4, PLXDC2, PLXNB1, PMEL, PNMA6A, PNPLA5, PNPLA7, PODN, PODXL, POPDC1, POPDC3, POTEC, POU5F1, PPARGC1B, PPM1J, PPM1L, PPP1R14A, PPP1R16B, PPP1R1C, PPP2R2C, PRAG1, PRCD, PRDM8, PREX2, PRKAR2A, PRKAR2B, PRKG1, PRLR, PROCR, PROM2, PROSER2, PROX1, PRPF31, PRR29, PRRT4, PRRX2, PRSS1, PRSS12, PRSS2, PRSS35, PRX, PSAPL1, PSAT1, PSG4, PSG5, PSG8, PSG9, PSMB10, PSMB9, PSMC4, PSMD8, PTCH2, PTCHD1, PTDSS2, PTGIS, PTGS1, PTGS2, PTHLH, PTK2B, PTN, PTPRD, PTPRN2, PYGL, PYGM, QRFPR, QSOX1, RAB11FIP2, RAB11FIP4, RAB39B, RAB42, RABAC1, RAET1E, RAET1G, RAG1, RAI2, RALGPS1, RAMP1, RAP1GAP2, RARB, RASGRF1, RASGRF2, RASGRP1, RASGRP3, RASL11A, RASL12, RASSF10, RASSF5, RASSF9, RBL2, RBM20, RBM24, RBMS2, RBP1, RBP4, RCAN2, RCOR2, RDH12, RELN, REN, RENBP, REPS2, RERG, RESF1, REX1BD, RFESD, RFTN1, RFTN2, RGCC, RGPD1, RGPD8, RGS6, RHCE, RHEX, RHOBTB1, RHOV, RIBC2, RIC8B, RILP, RIMKLA, RIMS4, RIN1, RINL, RLN2, RNF150, RNF152, RNF175, RNF228, RNF43, ROBO1, ROBO2, ROBO4, RORA, RORB, RP1, RP1L1, RPH3AL, RPL29, RPL3L, RPS16, RRAD, RRAGD, RSAD2, RSPO3, RTN4RL1, RTN4RL2, RUBCNL, RUFY4, RXFP3, RYR1, RYR2, S100A12, S100A14, S100A16, S100A5, S100Z, SAA1, SAA2, SACK1B, SAMD15, SAMD4B, SAMD5, SAMD9L, SAMHD1, SARDH, SARS2, SASH3, SATB2, SAXO2, SBK2, SCART1, SCCPDH, SCN2B, SCN4A, SCN4B, SCN8A, SCUBE2, SDR42E1, SDR9C7, SEC14L6, SEC22C, SELENBP1, SELENOM, SELENOV, SEMA3A, SEMA3D, SEMA5B, SEMA6A, SEMA6D, SEMA7A, SERINC2, SERPINB3, SERPINE1, SERPINI1, SERTAD1, SERTAD3, SERTAD4, SFRP1, SFRP2, SFRP5, SFTPD, SFXN3, SGK2, SGPP2, SGSM1, SH2D2A, SH2D5, SH3TC2, SHANK2, SHCBP1, SHD, SHISA8, SIDT1, SIRPB1, SIRPB2, SIRPG, SIRT2, SIRT3, SIX1, SKAP1, SLC10A4, SLC12A1, SLC12A3, SLC12A4, SLC14A2, SLC15A1, SLC15A2, SLC15A3, SLC16A2, SLC16A3, SLC16A7, SLC18A3, SLC1A1, SLC1A3, SLC22A1, SLC22A2, SLC22A31, SLC22A4, SLC25A18, SLC25A22, SLC25A48, SLC26A1, SLC26A2, SLC26A4, SLC27A5, SLC28A1, SLC28A3, SLC29A3, SLC2A3, SLC2A4, SLC2A5, SLC30A2, SLC34A2, SLC35A5, SLC35F1, SLC38A2, SLC38A5, SLC39A4, SLC40A1, SLC43A1, SLC43A3, SLC44A3, SLC44A5, SLC45A2, SLC46A3, SLC47A2, SLC49A3, SLC49A4, SLC4A4, SLC4A8, SLC51B, SLC5A12, SLC5A4, SLC6A12, SLC6A17, SLC6A6, SLC6A9, SLC7A11, SLC7A6, SLC8A1, SLC9A2, SLC9A3, SLCO4A1, SLCO4C1, SLCO5A1, SLFN12L, SLIT3, SLITRK1, SLITRK5, SMAD6, SMAD9, SMCO1, SMIM22, SMIM5, SMOC1, SMR3B, SNAI3, SNCA, SNCAIP, SNCG, SNTB1, SOBP, SOD3, SOSTDC1, SOWAHB, SOX21, SOX3, SOX5, SOX6, SOX7, SP7, SPATA4, SPATA6, SPATA9, SPCS3, SPDYE1, SPEF1, SPEG, SPHK1, SPINK13, SPMIP5, SPMIP8, SPNS3, SPOCK1, SPOCK2, SPOCK3, SPON2, SPRY2, SPTB, SPX, SQOR, SRCIN1, SRMS, SRPX, SRPX2, SRSF12, SSBP2, SSBP3, SSPN, SSTR2, SSUH2, SSX1, SSX3, SSX5, ST6GALNAC1, ST6GALNAC3, ST6GALNAC5, ST8SIA1, STAC2, STAT5A, STAT6, STC2, STEAP1, STEAP2, STON1, STON1-GTF2A1L, STRC, STX11, STX19, STXBP6, STYK1, SULT1A2, SULT1B1, SULT1C2, SULT1E1, SULT2B1, SUN3, SUPT5H, SUSD4, SUSD5, SV2A, SV2C, SVEP1, SVOPL, SYCE1L, SYN1, SYNPO2L, SYPL2, SYT11, SYT14, SYT15B, SYT16, SYT17, SYT8, SYTL2, TACR1, TAFA2, TAFA3, TAFA4, TAGLN3, TAL1, TAP1, TAS2R1, TBC1D2, TBC1D8B, TBXA2R, TCAF2, TCF24, TCIM, TCN1, TCP11L2, TCTN1, TCTN2, TDRD6, TEK, TEKT2, TENT5B, TESC, TEX19, TEX36, TEX46, TFCP2L1, TFPI, TFPI2, TFPT, TFR2, TGFB2, TGFB3, TGFBR3L, TGM2, TGM5, THBS1, THBS4, THRSP, THSD1, THSD7A, TIMM50, TINAGL1, TINCR, TIPARP, TM7SF2, TMC4, TMC5, TMCC2, TMCC3, TMEFF2, TMEM100, TMEM106A, TMEM119, TMEM141, TMEM156, TMEM158, TMEM169, TMEM215, TMEM229B, TMEM236, TMEM238, TMEM255B, TMEM37, TMEM40, TMEM45B, TMEM47, TMEM52B, TMEM61, TMEM62, TMEM71, TMEM86A, TMEM92, TMEM98, TMIE, TMPRSS5, TMT1A, TMTC1, TMTC2, TNF, TNFAIP8, TNFRSF11B, TNFRSF18, TNFRSF21, TNFSF14, TNNI2, TNS4, TNXB, TOLLIP, TOX, TOX2, TOX3, TP53BP2, TP53I11, TPK1, TPRG1, TRABD2A, TRAF5, TREM1, TREML1, TREX2, TRHDE, TRIB3, TRIM17, TRIM22, TRIM31, TRIM55, TRIM6, TRIM68, TRIM71, TRIML2, TRNP1, TRPC6, TRPC7, TRPM6, TRPS1, TRPV4, TRPV6, TSC22D3, TSEN34, TSHZ2, TSLIG3C, TSPAN1, TSPAN11, TSPAN12, TSPAN18, TSPAN2, TSPAN9, TSPOAP1, TSTD1, TTC34, TTC39A, TTC7A, TTC9, TTC9B, TUB, TUBB2A, TUBB3, TXK, TXLNB, TYRP1, UAP1L1, UBQLNL, UCP2, UGT2B7, UGT3A2, ULBP1, ULK4, UNC5A, UNC5B, UNC5C, UNC80, UPB1, UPK2, UPP1, USB1, USP30, VAV3, VCAM1, VEPH1, VGF, VGLL1, VGLL2, VILL, VIM, VIT, VNN1, VSIG1, VSIR, VSTM1, VSTM2L, VWCE, WDR17, WFDC12, WIPF3, WNK4, WNT10A, WNT11, WNT5A, WNT5B, WNT7A, WTIP, WWOX, XDH, XG, XKR4, XKR7, XKRX, YBX2, YIF1B, YPEL4, ZBBX, ZBTB32, ZBTB8B, ZFP30, ZFP36, ZFP69, ZFP69B, ZFPM1, ZG16B, ZMAT1, ZMAT4, ZMYND10, ZMYND15, ZNF181, ZNF185, ZNF195, ZNF214, ZNF229, ZNF239, ZNF256, ZNF280A, ZNF302, ZNF319, ZNF331, ZNF383, ZNF385B, ZNF385D, ZNF420, ZNF426, ZNF429, ZNF469, ZNF488, ZNF506, ZNF527, ZNF540, ZNF546, ZNF563, ZNF568, ZNF569, ZNF570, ZNF571, ZNF573, ZNF585A, ZNF585B, ZNF594, ZNF607, ZNF614, ZNF66, ZNF662, ZNF718, ZNF780A, ZNF780B, ZNF793, ZNF813, ZNF816, ZNF829, ZNF860, ZNF875, ZNF879, ZNF91, ZSCAN5A
